Gene lists read by software from the paper's tables and supplementary files (Rummagene). Names were converted to human gene symbols, whatever the organism studied; row order is not kept.

Genes (7): CYP2A6 CYP2C19 CYP2C8 CYP2C9 CYP2D6 CYP2E1 CYP3A4
Column: 41401_2021_697_MOESM1_ESM.docx-1-Target_P450; 41401_2021_Article_697.nxml--Target_P450
Caption: (the preparation procedure and extraction rate of 9 individual herbs are shown in Table **S1**)  Supplementary Materials

Paper: PMC8237038
